Source: Rummagene, which extracts columns of genes from supplementary tables. Genes are given as human symbols even where the study used another organism, and not in the table's order.

Genes (346): ABI2 ABI3BP ABL2 ACIN1 ACSM5 ADAM22 ADCY3 ADD3 ADGRL2 AGAP1 AKAP11 ALOX12 ALPL AMOTL1 ANKMY1 ANKRD11 ANKZF1 ANO7 AP1G2 ARFGEF1 ARHGAP17 ARHGAP18 ARHGAP28 ARL6IP4 ARMCX5-GPRASP2 ARMH4 ATG13 BAG5 BAIAP2 BAZ1A BCL9L BCOR BDH1 BLM BMAL1 BMP7 BNIP2 BTN2A1 C2orf76 C3orf18 C4orf46 C6orf89 CA12 CAB39L CALCRL CBLB CCDC91 CCN4 CCND3 CD44 CD86 CDADC1 CDC45 CENATAC CENPM CENPP CENPX CEP112 CEP135 CEP164 CEP57L1 CHLSN CLK1 CLOCK CLSTN1 CNTNAP1 COL11A2 COL12A1 COL27A1 COL7A1 CRYZL2P-SEC16B CSRNP2 CWF19L1 CYB5D1 CYBC1 CYP4V2 D2HGDH DCLK2 DDX11 DEF8 DENND10 DENND2B DGKZ DNAH1 DNM2 DOCK7 DOP1A DRC3 DSN1 DUS2 DUS4L-BCAP29 ECHDC1 EDIL3 EIF4ENIF1 ELMOD3 EME2 EMSY ENDOV ENOSF1 ENOX1 ENOX2 EPB41L1 EPB41L2 EPOR ERV3-1 ESYT2 ESYT3 EVI5 EXD3 EZH2 F2RL2 FAM131A FAM13B FAM151B FAM185A FANCA FASTKD3 FBXO5 FGFR1OP2 FHAD1 FHL1 FHOD3 FIRRM FKTN FLNA FMNL1 FOXM1 FURIN GALNT7 GEM GK GOLGA2 GOLGA8H GPCPD1 GPT GPX3 GRAMD1A GSN GSTM2 GTF2I HAPLN3 HEATR1 HEYL HLA-DMB HMGXB4 HNRNPL HPS4 HSD11B1L ICA1 ICAM2 ICE2 IFT27 IKBKG INF2 INTS4 IQSEC3 IRF6 IRF7 ISOC2 JADE2 JHY KANSL1L KIAA1217 KIDINS220 KIF1B KIF9 KLHL5 KRAS LAMA2 LDLRAD4 LEF1 LGALS2 LGALS9 LILRB3 LPIN1 LRATD2 LRRC23 LYST MACF1 MAMDC2 MAP2K7 MAPK12 MAPK6 MARK2 MCF2L MED16 MELK MEN1 METTL8 MICAL3 MINDY1 MIOS MOK MORF4L2 MPHOSPH9 MSRB3 MSTO1 MTCL1 MYCBPAP MYL5 MYNN MYO1B MYO6 MYOF NCOA7 NCOR1 NDE1 NEDD1 NEDD4L NEK1 NEXN NFKBID NFYA NOD1 NPEPPS NPIPA9 NPRL3 NT5C3A NUCB2 NUMA1 OGFOD2 OSGEPL1 OXR1 PACRGL PALLD PBRM1 PBX1 PCED1A PI4KB PIDD1 PIMREG PKP4 PLD1 PLEKHG3 PLEKHH3 PLXNB2 PMS2 POLG POSTN PPCS PPRC1 PRAG1 PRKCA PRKCE PRPH PRPSAP2 PRSS36 PTPN6 PTPRE QKI RABGEF1 RABL2B RARA RBCK1 RBM23 RCAN2 RCC1 RCCD1 RECQL5 RHOBTB2 RLIM RUFY3 RUNX2 RUNX3 SARM1 SDCCAG8 SEC61A2 SELENOO SEMA3F SEPTIN9 SESN1 SHLD2 SIRT3 SLC25A25 SLK SLMAP SNRNP70 SPEG SPIRE1 SPTAN1 SRPK3 SRPX SRSF11 ST3GAL6 ST6GALNAC6 ST7 ST7L STIL STK36 SUPT20H SYNGR1 TAB3 TACC1 TANC2 TAS2R14 TBC1D23 TDP1 TERF1 TIPE1 TMEM237 TMEM79 TMEM8B TNC TNFAIP8 TNIK TNRC18 TNS1 TONSL TOPBP1 TPM1 TRABD TRIP12 TRIP13 TRPV2 TSPOAP1 TUBD1 U2AF1L4 UBE3B UBE3D UBXN2B UNG USP13 VGLL4 VPS26C WASF1 WASHC2A WDHD1 WDR27 WDR62 WDR90 WEE1 XRRA1 YY1AP1 ZC3H4 ZC4H2 ZDHHC16 ZFP90 ZNF133 ZNF189 ZNF26 ZNF302 ZNF444 ZNF568 ZNF696 ZNG1E ZSCAN2
Column: 41388_2025_3375_MOESM4_ESM.xlsx-primary_vs_normal_anno-Unnamed_152

Genes (359): ABCC10 ADGRF5 ADGRL2 AFMID AHCYL2 AKAP13 AKAP9 ALDOA ANAPC1 ANGEL2 ANKDD1A ANKRD12 ANKRD26 ANKRD36 ANKRD39 ANO5 ARAP1 ARHGAP12 ARHGEF7 ARMC2 ARMCX5-GPRASP2 ARSG ARVCF ATOSB ATP11C ATP6V1E2 ATXN2 AZIN2 BBC3 BCAT1 BIVM BLCAP BRCA1 BRD1 BRICD5 C2orf92 C4orf33 CACNA2D4 CARD14 CASP8 CCDC125 CCDC154 CCDC57 CCN4 CD27 CDC42BPA CDIN1 CDK12 CDK3 CDPF1 CEP164 CEP192 CEP78 CEP83 CHCHD7 CIAO2A CLCN6 CLEC7A CNTRL COL13A1 CPEB2 CSPP1 CTC1 CYP4V2 CYRIB CYTH2 DAB2IP DCLRE1C DCXR DEF8 DHX34 DHX57 DIS3L DNAAF11 DNAAF2 DNAI4 DNM1 DONSON DOP1A DPY19L2 DPY19L3 DRC8 DZIP3 ECT2 ELOVL5 ELP2 ENAH ENTPD5 ENTPD6 EOGT EPB41L1 EXOC3 EXOC6 FAM3A FAN1 FBF1 FBXW7 FCSK FLRT2 FLVCR1 FPGS FYCO1 GAB1 GABPB1 GABPB2 GGCX GPD2 GPHRB GSDMB H2AC6 HDAC4 HEG1 HENMT1 HERC2 HINFP HIP1R HPS1 HRC IGBP1 IGDCC4 IKBIP IKBKG IL12A IMMP1L IMMP2L ING5 INO80E INPP5E IPO11 IQCC IQCE ITGA10 KCTD1 KDM2B KIFC2 KLHL17 KRR1 KRT15 LINS1 LMNTD2 LOXL3 LRP2BP LRRC27 LRRC75B LRRK1 LRRN3 LYSMD4 MAGI1 MANBAL MAPRE3 MAST3 MATCAP1 MCC MDM2 MED4 METTL27 MGAT5 MICAL1 MICAL3 MIGA1 MLF1 MLPH MME MR1 MRPS12 MTRF1 MYOT NBPF12 NBPF19 NBPF26 NBPF9 NDUFAF6 NEB NET1 NFE2L1 NHLRC3 NPB NQO2 NRIP2 OFD1 OXR1 PAN3 PANK2 PAPLN PARD3 PCGF3 PCMTD2 PDE4DIP PER3 PGBD2 PIAS3 PIEZO2 PIGL PIGQ PIK3C2A PKD1L3 PLK3 PLSCR1 PLXNA3 PMF1-BGLAP PODNL1 POMT2 PPFIBP2 PPP2R1B PPP3CB PQBP1 PREP PRKACB PRKD3 PRMT7 PRPF38B PRPF39 PRPF40B PRRT3 PSAP PSD4 PSPH PTPN18 PTPN3 PUS1 PVR PVRIG PYM1 PYROXD1 QTMAN RAB11FIP4 RABGEF1 RABL2A RAD51AP1 RASGEF1B RBM33 RBM39 RECQL4 REXO5 RIPK2 RNF14 RNF212 RNF216 RPL22L1 RPL7L1 RPS6KA1 RSKR RUSC1 SAMD4A SAYSD1 SCAI SCMH1 SCNM1 SCYL2 SEMA4G SERP2 SGCE SH3BP2 SHF SLC18A2 SLC25A19 SLC29A2 SLC2A4 SLC30A6 SMG6 SMIM7 SNAPC2 SNRK SOCS4 SOX15 SPATA18 SPATA7 SPECC1 SPIN3 SPON2 SRPK3 SSH2 STK36 STK40 SUCO SUFU SUGCT SUOX SYCE1L TAF1C TANGO2 TARS3 TASOR2 TBC1D1 TBC1D32 TBC1D5 TBX18 TDRD10 TENM3 TEP1 TEPSIN TFDP2 THAP5 THOC5 THUMPD2 TMEM120B TMEM176A TMEM45A TMPO TMUB2 TNC TNIK TOGARAM1 TP53INP2 TRAF3 TRAPPC2 TRIM3 TRIM66 TRMT13 TRPV4 TSNARE1 TTC21A TTC23 TTPAL TUBD1 UBAP2L UBXN8 UGGT1 UGP2 UPF3B VILL WASHC2A WDPCP WDR19 WDR20 WDR27 WHAMM WNT10B XKR8 YBX2 ZBTB25 ZBTB35 ZDHHC3 ZFP90 ZHX1 ZNF121 ZNF160 ZNF177 ZNF180 ZNF195 ZNF227 ZNF25 ZNF283 ZNF318 ZNF320 ZNF333 ZNF429 ZNF473 ZNF552 ZNF579 ZNF711 ZNF721 ZNF75A ZNF780A ZNF783 ZNF821 ZNF823 ZNF84 ZSCAN9
Column: 41388_2025_3375_MOESM4_ESM.xlsx-metastatic_vs_normal_anno-Symbol

Genes (142): ADCK1 AFF1 AMOTL1 APIP APLP1 APOO ARB2A ARFGEF2 ARIH2 ARMC6 ATAD2B ATAD3B ATP11C ATXN2 B4GALT4 BAIAP2L1 BCAR3 BICD1 BMS1 C1QTNF12 CC2D2A CDCA7L CENPO CFAP119 CHD3 CHLSN CIRBP CLCN6 CNTRL COCH COMMD5 CSPP1 CYP2R1 DCAF10 DCAF17 DEF8 DGKA DNM3 DZIP1 ECPAS EMID1 ENGASE ENTR1 EPB41L1 EVC FAHD2A FAM111A FAM120C FBF1 FES GABPB2 GEMIN7 GIPC3 GOLGA3 H6PD HDLBP HIPK3 HMGXB4 HNMT INSIG2 IQCE KCNMA1 LARP1B LCLAT1 LRP8 LSM14B MCEE MCM7 MED24 MNS1 MPHOSPH9 MPPE1 MTHFR NAV1 NBPF14 NCK1 NDUFAF6 NFIL3 NIF3L1 NINL NPHP3 NPIPB12 NUF2 OBSL1 PALLD PAN2 PAXIP1 PBRM1 PHF19 PKN3 PLEKHG2 PLK1 PLSCR1 POM121 POMT2 POU6F1 PPRC1 PRKX PRPF40B PSAP PSMC3IP PTPN3 PYM1 RAD54L RBM27 RELCH RHOBTB2 RPS20 RTN4 RUNX2 SASS6 SCMH1 SELENOO SEPHS1 SETBP1 SETD4 SLC25A51 SLC44A3 SLC5A9 SLC9A9 SPACA9 SPART SRPK3 SRRM1 STAU2 STX1A TARS3 TCAF1 TCERG1 TCFL5 TERF1 TLE3 TNIK TP53I13 TSPAN14 TUSC3 UNC45A ZBED8L ZNF195 ZNF436 ZNF558 ZNF677
Column: 41388_2025_3375_MOESM4_ESM.xlsx-overlap_anno-Symbol

Genes (1435): A2ML1 AADAT AARD ABCA2 ABCA3 ABCA6 ABCA8 ABCA9 ABCB11 ABCD2 ABHD12B ABLIM1 ABO ACACB ACADL ACAN ACER2 ACKR2 ACSF2 ACSL1 ACSL5 ADAM28 ADAMTS4 ADCYAP1 ADH1C ADIPOQ ADRA1D ADRA2B AGER AGMAT AGMO AGR2 AHNAK2 AK7 AK8 AKAP6 AKNAD1 AKR1B10 AKR1C1 AKR1C2 ALDH1L1 ALKAL2 ALOX15 ALPK2 ALPK3 ALPL AMBN AMIGO1 AMPD3 ANGPTL5 ANKDD1A ANKH ANKMY1 ANKRD22 ANKRD30B ANXA1 ANXA3 AOX1 AP1M2 APELA APLP1 APOD AQP2 AQP3 AQP4 AQP6 ARFGAP1 ARHGAP11A ARHGAP11B ARHGAP12 ARHGAP20 ARHGAP26 ARHGEF26 ARMC2 ARMC3 ARMH1 ARSL ARX ASB5 ASCL5 ASF1B ASIC1 ASPA ASPM ASPSCR1 ASTL ATAD2 ATAD3A ATAD3B ATOSA ATP11A ATP1A2 ATP2B2 ATP2B4 ATP8B4 AUNIP AURKA AURKB AZIN2 B3GNT3 B3GNT7 B4GALNT1 B4GALNT2 BANK1 BCAM BCL6 BGLAP BIRC5 BLACAT1 BLM BMX BNIPL BPIFB4 BRINP3 BRIP1 BSPRY BTC BTD BTN1A1 BUB1 BUB1B C10orf67 C11orf24 C14orf132 C16orf46 C16orf89 C16orf95 C18orf54 C19orf12 C1QL1 C1QL4 C1orf116 C1orf210 C2CD4C C4orf46 C5orf34 C6orf58 C7 C7orf57 C8orf88 C9orf152 C9orf72 CAB39L CACNA1B CACNA1D CACNA2D2 CACNG4 CAD CADM2 CADM3 CALCA CALHM2 CALN1 CAMK2N2 CAND2 CAPN13 CAPN8 CAPN9 CAPS2 CASQ2 CBLC CBLN1 CBS CCDC121 CCDC13 CCDC136 CCDC146 CCDC150 CCDC17 CCDC170 CCDC178 CCDC186 CCDC187 CCDC30 CCDC80 CCDC81 CCL13 CCL22 CCN2 CCN4 CCNA2 CCNB1 CCNB1IP1 CCNB2 CCNE1 CCNG1 CD1B CD1C CD300LB CD46 CD59 CD5L CDA CDC20 CDC25A CDC25B CDC25C CDC42EP1 CDC45 CDC6 CDC7 CDCA3 CDCA4 CDCA5 CDCA7 CDCA8 CDH1 CDH18 CDH26 CDH8 CDHR1 CDHR4 CDK1 CDK2 CDKL5 CDKN2D CDKN3 CDNF CDR2L CDS1 CDT1 CDX2 CEACAM6 CEBPA CECR2 CEND1 CENPA CENPE CENPF CENPI CENPN CENPT CENPU CENPV CEP126 CEP55 CEP85 CES4A CFAP119 CFAP126 CFAP184 CFAP221 CFAP251 CFAP263 CFAP276 CFAP299 CFAP43 CFAP52 CFAP54 CFAP57 CFAP58 CFAP69 CFAP70 CFAP90 CFAP91 CFAP92 CFAP97D2 CFD CFLAR CHAC1 CHAD CHAF1A CHAF1B CHD1L CHEK1 CHRM4 CHRNA6 CHST10 CHST4 CHTF18 CIMAP1B CIMIP6 CIP2A CITED1 CKAP2L CKS2 CLCA2 CLCN2 CLDN1 CLDN18 CLDN3 CLDN4 CLEC10A CLEC18A CLEC3A CLEC3B CLEC4F CLEC4M CLSPN CMKLR2 CNGA1 CNMD COL10A1 COL11A1 COL11A2 COL12A1 COL24A1 COL28A1 COL2A1 COL3A1 COL4A3 COL4A4 COL4A5 COL8A1 COL9A3 COLEC10 COLEC11 CORO2A COX7B2 COXFA4L3 CP CPA6 CPAMD8 CPPED1 CRACR2B CRB3 CREB3L1 CRHBP CRIM1 CROCC2 CRYBA2 CRYL1 CRYM CSF2RA CSMD1 CSMD3 CSN1S1 CSPG5 CST7 CSTA CTHRC1 CTNNA2 CTNND2 CTPS1 CTSB CTSE CUTC CXCL13 CXCL17 CXCR1 CXCR2 CYP2A6 CYP2B6 CYP2S1 CYP2W1 CYP4F11 CYP4F22 DAW1 DCC DCDC1 DCX DDR1 DDX11 DEFB1 DENND1B DENND4C DEPDC1 DEPDC1B DFFB DHRS3 DIAPH3 DIXDC1 DLGAP5 DLL1 DLL3 DLX1 DLX2 DMTN DNA2 DNAAF11 DNAAF19 DNAAF4 DNAH1 DNAH12 DNAH5 DNAI3 DNAI4 DNAI7 DNAJB13 DOC2A DOCK11 DOK4 DONSON DPP10 DPP4 DPYSL5 DRAXIN DRC12 DRC5 DRC7 DSC1 DSG3 DSN1 DTHD1 DTL DUSP2 DYNLRB2 E2F1 E2F2 E2F7 EBF2 ECRG4 ECT2 ECT2L EDA2R EDN2 EDNRB EFCAB12 EFHB EGF EHF ELF3 ELF5 ELOVL4 EME1 EML6 EMP1 EN1 ENHO ENPEP ENPP1 ENPP3 EPB41L4B EPHA10 EPHA3 EPHA5 EPHA8 EPHX2 EPHX3 EPYC ERBB3 ERCC6L ERICH3 ERLIN2 ERP27 ERV3-1 ERVMER34-1 ESPL1 ESPN ESX1 EVI2A EVPL EVX2 EYS F13A1 F3 F5 F8 F8A2 FAAH FABP6 FAM131C FAM163A FAM171A2 FAM180B FAM184B FAM216B FAM221B FAM47E FAM81B FANCB FANCI FAT2 FAXDC2 FBN2 FBP1 FBXL13 FBXL7 FBXO36 FBXO43 FBXO5 FBXW10 FCER1A FCGR2B FCN1 FDXR FER1L6 FEZF2 FGD1 FGD4 FGF1 FGF2 FGF20 FGF23 FGFR4 FGG FGL2 FIRRM FKBP10 FKBP1C FMO5 FNDC1 FNDC10 FOXD1 FOXF2 FOXJ1 FOXM1 FOXRED2 FRAS1 FRK FSD1 FUCA1 FZD4 FZD9 GABRA2 GABRA5 GABRB1 GAL3ST4 GALNT15 GALNT17 GALNT4 GALNT8 GALNTL6 GAS1 GAS2L2 GAS2L3 GASK1B GBX2 GCLM GDF11 GDF6 GDF7 GFI1 GFPT2 GFRA2 GGH GGT6 GINS1 GINS2 GINS4 GJA1 GJB3 GJC1 GLIPR1L2 GLIS1 GLP2R GNB3 GNS GOLGA8M GPC2 GPNMB GPR137C GPR160 GPR173 GPR19 GPR21 GPRC5A GPRC5D GPT GPX3 GRB7 GRHL1 GRHL2 GRIA3 GRIA4 GRID2IP GRIN2A GRIN2C GSDMA GSN GSTK1 GSTT2B GTF3C1 GTSE1 GTSF1 GZMH H2AC20 H2AC25 H2AC8 H2AZ1 H2BC17 H2BC8 H2BC9 H3C12 H3C2 H3C3 HAND1 HASPIN HBA1 HBA2 HBB HBM HCAR1 HCAR2 HEPACAM2 HES2 HFE HHATL HHIP HHIPL1 HHIPL2 HIPK2 HIPK3 HJURP HLA-DQA1 HLA-G HMGCS2 HMX2 HNF1B HOPX HOXB13 HOXB5 HOXB7 HOXB8 HOXB9 HOXC10 HOXC11 HOXC12 HOXC13 HOXC9 HOXD10 HOXD11 HOXD12 HOXD13 HOXD9 HPDL HPGD HPGDS HPN HPS3 HRK HRNR HROB HS3ST2 HS3ST3A1 HS3ST3B1 HSD17B13 HSD17B6 HSD3B7 HSPB3 HTR1A HTR2A HYDIN ICAM5 ID3 IFITM10 IFNGR1 IFT54 IFT70A IFT88 IGFALS IHH IKBKE IKZF2 IL11 IL12A IL17D IL17RB IL17RD IL1RAP IL21R IL33R ILDR1 ILDR2 INA INHBA INHBE INMT INPP5J IQGAP3 IQUB IRAK2 IRF6 IRX1 IRX2 IRX5 IRX6 ITGA4 ITGA7 ITGB6 ITIH1 ITPKA IYD IZUMO1 JAG1 JAKMIP2 JPH2 KAT2B KCNE1 KCNE3 KCNG1 KCNG3 KCNH8 KCNJ16 KCNK12 KCTD19 KCTD9 KDF1 KDM5D KIF11 KIF12 KIF14 KIF15 KIF18A KIF18B KIF19 KIF20A KIF23 KIF26A KIF27 KIF2C KIF4A KIF5C KIF7 KIFC1 KIRREL3 KL KLF5 KLHDC9 KLHL32 KLHL35 KLHL6 KLKB1 KLRD1 KLRG2 KNL1 KNTC1 KRT1 KRT15 KRT17 KRT19 KRT222 KRT40 KRT7 KRT75 KRT8 KRT81 L1CAM LAD1 LAMC3 LAMP3 LAPTM4B LBHD2 LBP LCN12 LDAF1 LDHD LDLRAD1 LEF1 LEFTY1 LEMD1 LGI1 LGI3 LHX1 LHX2 LINGO1 LIPG LIPH LLGL2 LMNB2 LMNTD2 LMTK1 LNPEP LNX1 LOC102723407 LOC102723475 LPAR1 LRFN1 LRG1 LRR1 LRRC15 LRRC34 LRRC36 LRRC37A2 LRRC63 LRRC7 LRRC71 LRRN4 LRRTM3 LSR LY6G6F LY6H LY6K LY96 LYG1 LYPD2 LZTS1 M1AP MAB21L2 MACC1 MAD2L1 MAGEA9B MAGEB2 MAGED1 MAK MAL2 MAOA MAP3K15 MAP3K19 MAP3K21 MAP3K5 MAP3K7CL MAP7 MAPK15 MARCHF10 MAST1 MB MCEMP1 MCM10 MCM2 MCM3 MCM4 MCM5 MCTP1 MDFIC MDH1B ME3 MECOM MEGF11 MEIG1 MEIOB MELK MEOX1 MEPE MET MFAP2 MFAP5 MICB MINAR1 MISP MLLT11 MLXIPL MMP11 MMP24 MMP27 MMP3 MMP8 MORN3 MPZL2 MPZL3 MRAP MROH2A MRTFB MS4A15 MS4A6E MSLN MSTO1 MT-CYB MT-ND1 MT-ND5 MTARC1 MTBP MTFR2 MTURN MUC1 MUC21 MUC4 MUSTN1 MXRA5 MYBL1 MYBL2 MYBPH MYCL MYH1 MYH13 MYH8 MYO5C MYOC MYOCOS MYOF MYOG MYOM1 MYOM3 MYOT MYPN MYRF MYT1L MYZAP NAA11 NAGS NALF1 NALF2 NAPSA NBEA NBPF4 NBPF6 NCAPG NCAPH NCMAP NCOA4 NCOA7 NDC80 NDST3 NECAB1 NECAB3 NEFL NEFM NEIL3 NEK11 NEK2 NEK5 NELL2 NES NETO1 NETO2 NEXMIF NHLH2 NHLRC4 NIPAL1 NKAIN1 NKAIN3 NKX2-1 NKX2-2 NKX2-5 NKX6-1 NLGN4Y NLRP6 NME9 NOTUM NOXA1 NPB NPFFR2 NPHP1 NPHP4 NPPC NR0B2 NR3C1 NR5A1 NRG2 NRG4 NRTN NT5C1A NT5E NTMT2 NTRK2 NUDT11 NUF2 NUTM2E NWD1 OAT ODAD4 OIP5 OLFM3 OLFM4 OLFML2B ONECUT1 OPCML OR2B6 OR51E1 OR56B4 ORAI3 ORC1 ORC6 ORM1 OSCP1 OTOA OTOF P2RY12 P3H1 P3H4 PACRG PACSIN1 PAGE2 PAGE5 PALM3 PANX3 PAQR5 PARD6B PARPBP PASD1 PBK PBLD PCDH10 PCDHA10 PCDHA7 PCDHGA11 PCDHGA3 PCLAF PDE11A PDE6B PDP2 PECR PERP PGAM4 PGC PGCKA1 PHOX2A PI16 PI3 PIANP PIF1 PIK3IP1 PIP PKHD1L1 PKP2 PLA2G2A PLA2R1 PLAAT5 PLB1 PLCB4 PLCH1 PLD4 PLEKHA4 PLEKHA6 PLEKHA7 PLEKHG4B PLEKHG6 PLEKHH2 PLEKHS1 PLIN5 PLK1 PLK4 PLLP PLP1 PLPP2 PLPPR5 PLXNA4 PMAIP1 PMF1-BGLAP PNMA5 PNPLA7 POC1A POC1B-GALNT4 POGLUT2 POLD4 POLE2 PON3 POU3F2 POU4F1 PPEF1 PPFIA3 PPIL6 PPL PPP1R36 PPP2R2B PRAC2 PRAME PRC1 PRDM11 PRDM13 PRIM2 PRKAG2 PRKAR2B PRKCD PROKR2 PRR11 PRR15 PRR15L PRR16 PRR19 PRRG2 PRRT1B PRRT4 PRSS22 PRSS23 PRSS36 PRSS8 PRXL2A PSAT1 PSMC3IP PSRC1 PTCH1 PTCHD3 PTCHD4 PTGER1 PTGER3 PTGFR PTHLH PTK6 PTK7 PTPRF PTPRH PTPRT PYCR1 PYHIN1 RAB25 RAB37 RAB3C RABL2A RAC3 RACGAP1 RAD21L1 RAD51 RAD51AP1 RAD54L RAG1 RALGAPA2 RANBP1 RASA1 RASGEF1A RASSF5 RASSF6 RASSF7 RAX RBL1 RBP7 RCBTB2 RCC1 RCCD1 RCOR2 RDH5 RECQL4 RERE RERGL RFC4 RFLNA RFPL4B RFX3 RIMKLA RIPPLY3 RNF112 RORC RRAD RRM2 RS1 RSPH1 RSPO4 RTKN2 RUMY3 RUMY4 RYK S100A14 S100A2 SACK1B SACK1D SACK1E SAGE1 SALL1 SAMD11 SAMD14 SAPCD2 SBK1 SCARA5 SCARF2 SCG2 SCGB1A1 SCGB3A2 SCN11A SCN7A SCN9A SCNM1 SCNN1A SCNN1B SCNN1G SCRG1 SDK2 SDR16C5 SDS SEC14L5 SEC14L6 SELENOP SEMA3B SEMA3C SEMA3G SEMA4A SEMA5B SERPINA9 SERPINB2 SERPIND1 SERPINI1 SEZ6L SFRP2 SFRP4 SFTA2 SFTPA1 SFTPA2 SFTPB SFTPC SFTPD SGO1 SGO2 SGPP2 SHCBP1 SHH SHISAL1 SHOX2 SIM2 SIRPB2 SIX3 SKA1 SKA3 SKAP1 SLC10A4 SLC13A5 SLC15A2 SLC16A11 SLC16A14 SLC16A7 SLC1A1 SLC22A15 SLC22A31 SLC24A2 SLC26A4 SLC27A6 SLC28A3 SLC30A2 SLC34A2 SLC38A5 SLC44A4 SLC45A2 SLC51A SLC51B SLC5A4 SLC60A1 SLC67A1 SLC6A14 SLC7A5 SLC9A5 SLCO5A1 SLFNL1 SLIT1 SLITRK1 SMC1B SMC4 SMIM14 SMIM22 SMIM43 SMIM5 SMPDL3B SNCG SNORC SNPH SNX25 SNX31 SOHLH2 SORL1 SOWAHB SOX11 SPA17 SPAG17 SPAG5 SPANXB1 SPATA18 SPATA22 SPATA4 SPATA6L SPC24 SPDL1 SPEF1 SPEF2 SPINK5 SPINT2 SPMAP2L SPMIP8 SPOCK2 SPTSSB SRCIN1 SRPX SSR2 SSTR4 SSX1 ST14 ST3GAL4 ST6GAL2 ST6GALNAC1 ST8SIA2 ST8SIA4 STAP1 STC2 STEAP1 STEAP1B STEAP2 STK26 STMN1 STOX1 STRIT1 STX11 STX19 STX1B STXBP5L SUGCT SULF2 SULT1A2 SULT1E1 SULT2B1 SUV39H1 SVOPL SYCP2 SYT11 SYT17 SYT4 SYTL1 SYTL3 SYTL5 TAC3 TACC3 TACSTD2 TBR1 TBX2 TBX20 TBX4 TC2N TCAP TCF19 TCF21 TCF7 TDO2 TEDC2 TEKT1 TEX15 TEX26 TEX9 TFCP2L1 TFF2 TFR2 TGFBI TGFBR3 TGM5 THBS4 THRB THSD8 THY1 TICRR TIMELESS TIMP4 TINCR TJP3 TK1 TLCD2 TLR5 TLX1 TLX2 TM7SF2 TMC4 TMC5 TMEM125 TMEM139 TMEM145 TMEM151A TMEM154 TMEM179 TMEM201 TMEM236 TMEM254 TMEM45B TMEM71 TMEM97 TMIE TMPRSS13 TMPRSS2 TMSB15A TMSB4Y TNFAIP8 TNFRSF12A TNR TOGARAM2 TONSL TOP3A TRAIP TREX2 TRIB3 TRIM16 TRIM29 TRIM31 TRIM46 TRIM61 TRIM63 TROAP TRPA1 TRPC4 TRPV6 TSGA10 TSLP TSPAN1 TSPAN13 TSPAN8 TSTD1 TTC12 TTC24 TTK TTLL10 TTLL11 TUBA3C TXNIP UBE2C UBE2S UBE2T UBXN10 UGP2 UHRF1 ULBP1 ULBP3 UNC5C UPK1B UPK3B USP53 USP54 USP9Y UTF1 UTY VCAM1 VCAN VEGFC VEGFD VNN2 VSIG2 VSTM2A VSTM2L VWA2 VWA3A VWA5A WBP1L WDFY2 WDHD1 WDR62 WDR76 WDR93 WFDC3 WIPF3 WNK3 WNT11 WNT16 WNT3A WWP2 XIRP2 XKR5 XKR9 XRCC2 XRCC3 YARS1 ZAR1 ZBED2 ZDHHC11B ZDHHC15 ZFY ZGRF1 ZIC1 ZIC5 ZMAT1 ZNF114 ZNF117 ZNF280A ZNF391 ZNF474 ZNF536 ZNF560 ZNF695 ZNF703 ZNF726 ZNF74 ZNF750 ZNF90 ZNF99 ZWINT ZYG11A
Column: 41388_2025_3375_MOESM5_ESM.xlsx-Sheet1-Table_S4_Overlap_results_for_differentially_expressed_genes_and_RBP_genes_Related_to_Fig_2A

Genes (1995): A1CF AAR2 AARS1 AARS2 AARSD1 AATF ABCE1 ABCF1 ABT1 ACAA2 ACAT1 ACIN1 ACO1 ACO2 ACTN4 ADAD1 ADAD2 ADAR ADARB1 ADARB2 ADAT1 ADAT2 ADAT3 ADD1 ADK AEN AFDN AFF1 AFF2 AFF3 AFF4 AGFG1 AGO1 AGO2 AGO3 AGO4 AHCYL2 AIMP1 AIMP2 AKAP1 AKAP17A AKAP8 AKAP8L ALDH18A1 ALDH6A1 ALDH7A1 ALDOA ALDOC ALG13 ALKBH1 ALKBH5 ALKBH8 ALYREF ANG ANGEL1 ANGEL2 ANKHD1 ANKRD17 ANP32A ANP32B ANXA11 APEH APEX1 API5 APOB APOBEC1 APOBEC2 APOBEC3C APOBEC3F APOBEC3G APOBEC3H APOBEC4 APTX AQR ARCN1 ARF1 ARHGEF1 ARHGEF2 ARHGEF28 ARL6IP4 ARPC1B ASCC1 ASCC3 ASH1L ASS1 ATP1A1 ATP2A2 ATP5F1A ATP5F1B ATP5F1C ATXN1 ATXN1L ATXN2 ATXN2L AUH BAG4 BARD1 BAZ1B BAZ2A BAZ2B BCCIP BCDIN3D BCLAF1 BCLAF3 BICC1 BLTP2 BMS1 BOLL BRCA1 BRD2 BRIX1 BST2 BTF3 BUD13 BUD23 BZW1 BZW2 C11orf68 C12orf43 C14orf93 C19orf47 C1D C1QBP C1orf35 C1orf52 C2orf15 C4BPA CACTIN CACYBP CALD1 CALR CALR3 CAND1 CANX CAPRIN1 CAPRIN2 CARHSP1 CARS1 CARS2 CASC3 CAST CAT CAVIN1 CC2D1B CCAR1 CCAR2 CCDC124 CCDC43 CCDC47 CCDC59 CCDC86 CCDC9 CCDC9B CCNT1 CCNT2 CCT2 CCT3 CCT4 CCT6A CD2BP2 CD44 CDC40 CDC42EP4 CDC5L CDK11B CDK13 CDK5RAP1 CDK9 CDV3 CEBPZ CELF1 CELF2 CELF3 CELF4 CELF5 CELF6 CEP43 CFAP20 CFAP65 CFL1 CGN CHCHD1 CHCHD3 CHD2 CHD3 CHERP CHGA CHLSN CHMP4B CHTOP CIRBP CISD1 CISD2 CKAP4 CLASP2 CLASRP CLK1 CLK2 CLK3 CLK4 CLNS1A CLP1 CLTC CMSS1 CMTR1 CMTR2 CNBP CNDP2 CNN1 CNN2 CNN3 CNOT1 CNOT10 CNOT11 CNOT12 CNOT2 CNOT3 CNOT4 CNOT6 CNOT6L CNOT7 CNOT8 CNOT9 CNP COA6 COL14A1 COPB1 COPG1 CORO1A CPEB1 CPEB2 CPEB3 CPEB4 CPLX2 CPNE3 CPSF1 CPSF2 CPSF3 CPSF4 CPSF4L CPSF6 CPSF7 CRKL CRNKL1 CRYZ CS CSDC2 CSDE1 CSE1L CSNK1E CSRP1 CSTB CSTF1 CSTF2 CSTF2T CSTF3 CTIF CTNNA1 CTNND1 CTTN CTU1 CTU2 CWC15 CWC22 CWC25 CWC27 CWF19L1 CWF19L2 CXXC5 CYCS DALRD3 DAP3 DARS1 DARS2 DAZ1 DAZ2 DAZ3 DAZ4 DAZAP1 DBI DBNL DBR1 DBT DCAF13 DCD DCLRE1C DCN DCP1A DCP1B DCP2 DCPS DCTN2 DDX1 DDX10 DDX17 DDX18 DDX19A DDX19B DDX20 DDX21 DDX23 DDX24 DDX25 DDX27 DDX28 DDX31 DDX39B DDX3X DDX4 DDX41 DDX42 DDX43 DDX46 DDX47 DDX49 DDX5 DDX50 DDX51 DDX52 DDX53 DDX54 DDX55 DDX56 DDX59 DDX6 DDX60 DDX60L DEK DENR DGCR8 DHCR7 DHX15 DHX16 DHX29 DHX30 DHX32 DHX33 DHX34 DHX35 DHX36 DHX37 DHX38 DHX40 DHX57 DHX58 DHX8 DHX9 DIAPH1 DICER1 DIDO1 DIMT1 DIS3 DIS3L DIS3L2 DKC1 DLAT DLD DMGDH DNAAF2 DNAAF6 DNAJA1 DNAJB12 DNAJC1 DNAJC17 DNAJC2 DNAJC21 DND1 DNM1 DNMT1 DNTTIP2 DQX1 DRC9 DRG1 DRG2 DROSHA DSP DST DUS1L DUS2 DUS3L DUS4L DUSP11 DUSP14 DUSP9 DUT DXO DYNC1H1 DYNC1I2 DYNC1LI1 DYNC2H1 DYNLL1 DZIP1 DZIP1L DZIP3 EARS2 EBNA1BP2 EBP EDC3 EDC4 EDF1 EED EEF1A1 EEF1A2 EEF1AKMT2 EEF1B2 EEF1D EEF1E1 EEF1G EEF2 EEF2K EEFSEC EFTUD2 EIF1 EIF1AD EIF1AX EIF1B EIF2A EIF2AK1 EIF2AK2 EIF2AK3 EIF2AK4 EIF2B1 EIF2B2 EIF2B3 EIF2B4 EIF2B5 EIF2D EIF2S1 EIF2S2 EIF2S3 EIF2S3B EIF3A EIF3B EIF3C EIF3CL EIF3D EIF3E EIF3G EIF3H EIF3I EIF3J EIF3K EIF3L EIF3M EIF4A1 EIF4A2 EIF4A3 EIF4B EIF4E EIF4E1B EIF4E2 EIF4E3 EIF4ENIF1 EIF4G1 EIF4G2 EIF4G3 EIF4H EIF5 EIF5A EIF5A2 EIF5AL1 EIF5B EIF6 ELAC1 ELAC2 ELAPOR1 ELAVL1 ELAVL2 ELAVL3 ELAVL4 ELOA ELOF1 EMG1 EML4 ENDOG ENDOU ENDOV ENO1 ENOX1 ENOX2 ENSA EPB41 EPB41L2 EPPK1 EPRS1 EPS8L3 ERAL1 ERH ERI1 ERI2 ERI3 ERN1 ERN2 ERP29 ESF1 ESS2 ETF1 EWSR1 EXOG EXOSC1 EXOSC10 EXOSC2 EXOSC3 EXOSC4 EXOSC5 EXOSC6 EXOSC8 EXOSC9 EZH2 EZR FADS2 FAM120A FAM120B FAM120C FAM133B FAM32A FAM50A FARS2 FARSA FARSB FASN FASTK FASTKD1 FASTKD2 FASTKD3 FASTKD4 FASTKD5 FAU FBL FBRSL1 FBXO17 FCF1 FDPS FDXACB1 FIP1L1 FKBP1A FKBP2 FKBP3 FKBP4 FLNA FLNB FLYWCH2 FMR1 FN1 FNDC3A FNDC3B FRG1 FSAF1 FTO FTSJ1 FTSJ3 FUBP1 FUBP3 FUS FXR1 FXR2 FYTTD1 G3BP1 G3BP2 GANAB GAPDH GAR1 GAS2 GATB GATC GCFC2 GCN1 GDI2 GEMIN2 GEMIN4 GEMIN5 GEMIN6 GEMIN7 GEMIN8 GFM1 GFM2 GGCT GIGYF2 GLE1 GLRX3 GMPR2 GNE GNL1 GNL2 GNL3 GNL3L GOLGA4 GOLGB1 GOT2 GP2 GPATCH1 GPATCH4 GPATCH8 GPKOW GPR161 GRB2 GRN GRSF1 GRWD1 GSPT1 GSPT2 GSTP1 GTF2E2 GTF2F1 GTF3A GTPBP1 GTPBP10 GTPBP2 GTPBP3 GTPBP4 GUF1 H1-0 H1-10 H1-2 H1-3 H1-4 H1-5 H4C1 H4C12 H4C13 H4C15 H4C2 H4C4 H4C5 H4C6 H4C8 HABP4 HADH HADHB HARS1 HARS2 HBS1L HDAC2 HDGF HDLBP HEATR1 HEATR6 HELZ HELZ2 HERC5 HEXIM1 HEXIM2 HIBADH HINT3 HLA-A HLTF HMGA1 HMGB1 HMGB2 HMGB3 HMGN2 HMGN5 HNRNPA0 HNRNPA1 HNRNPA1L2 HNRNPA2B1 HNRNPA3 HNRNPAB HNRNPC HNRNPCL1 HNRNPD HNRNPDL HNRNPF HNRNPH1 HNRNPH2 HNRNPH3 HNRNPK HNRNPL HNRNPLL HNRNPM HNRNPR HNRNPU HNRNPUL1 HNRNPUL2 HOXB6 HSD17B10 HSP90AA1 HSP90AB1 HSP90B1 HSPA1A HSPA1B HSPA5 HSPA8 HSPA9 HSPB1 HSPD1 HSPE1 HTATSF1 HUWE1 IARS1 IARS2 IBA57 IDH1 IDH2 IFI16 IFIH1 IFIT1 IFIT1B IFIT2 IFIT3 IFIT5 IGF2BP2 IGF2BP3 IGHMBP2 ILF2 ILF3 IMMT IMP3 IMP4 INTS1 INTS10 INTS11 INTS12 INTS2 INTS3 INTS4 INTS5 INTS6 INTS6L INTS7 INTS8 INTS9 IPO11 IPO13 IPO4 IPO5 IPO7 IPO8 IPO9 IREB2 ISG20 ISG20L2 ISY1 JAKMIP1 JUN KARS1 KAT8 KCTD12 KDM5A KGD4 KHDC1 KHDC1L KHDRBS1 KHDRBS2 KHDRBS3 KHNYN KHSRP KIF1C KIN KMT2C KNOP1 KPNB1 KRI1 KRR1 KRT18 KTN1 KYAT3 L1TD1 LAMA2 LARP1 LARP1B LARP4 LARP4B LARP6 LARP7 LARS1 LARS2 LAS1L LASP1 LBR LCMT2 LDHA LDHB LENG9 LGALS1 LGALS3 LIMA1 LIN28A LIN28B LIN7C LLPH LMF2 LMNA LONP1 LRP1 LRPPRC LRRC47 LRRC59 LRRFIP1 LRRFIP2 LSG1 LSM1 LSM10 LSM11 LSM12 LSM14A LSM14B LSM2 LSM3 LSM4 LSM5 LSM6 LSM7 LSM8 LTA4H LUC7L LUC7L2 LUC7L3 LUZP4 LYAR MACF1 MACROH2A1 MAEL MAGOH MAGOHB MAK16 MANF MAP1B MAP2 MAP4 MAPRE1 MAPT MARF1 MARK2 MARS2 MAT2A MATR3 MBNL1 MBNL2 MBNL3 MCAT MCRIP2 MCTS1 MDH1 MDH2 MECP2 MEPCE METAP2 METTL1 METTL14 METTL16 METTL25B METTL2A METTL2B METTL3 METTL5 METTL8 MEX3C MEX3D MFAP1 MIF4GD MKRN1 MKRN2 MKRN3 MMAA MOV10 MOV10L1 MPHOSPH10 MPHOSPH6 MRM1 MRM2 MRM3 MRPL1 MRPL10 MRPL11 MRPL12 MRPL13 MRPL15 MRPL16 MRPL17 MRPL18 MRPL19 MRPL2 MRPL20 MRPL21 MRPL22 MRPL23 MRPL24 MRPL27 MRPL28 MRPL3 MRPL30 MRPL32 MRPL33 MRPL34 MRPL35 MRPL36 MRPL37 MRPL38 MRPL39 MRPL4 MRPL40 MRPL41 MRPL42 MRPL43 MRPL44 MRPL45 MRPL46 MRPL47 MRPL48 MRPL49 MRPL50 MRPL51 MRPL52 MRPL53 MRPL54 MRPL55 MRPL57 MRPL58 MRPL9 MRPS10 MRPS11 MRPS12 MRPS14 MRPS15 MRPS16 MRPS17 MRPS18A MRPS18B MRPS18C MRPS2 MRPS21 MRPS22 MRPS23 MRPS24 MRPS25 MRPS26 MRPS27 MRPS28 MRPS30 MRPS31 MRPS33 MRPS34 MRPS35 MRPS5 MRPS6 MRPS7 MRPS9 MRRF MRTO4 MSI1 MSI2 MSL3 MSN MTCL1 MTDH MTERF1 MTERF4 MTFMT MTG1 MTHFD1 MTHFSD MTIF2 MTIF3 MTO1 MTPAP MTREX MTRF1 MTRF1L MTRFR MVP MYBBP1A MYEF2 MYH14 MYH9 MYO18A MYO5A N4BP1 NAA15 NAA38 NAA50 NAF1 NANOS1 NANOS2 NANOS3 NAP1L1 NAP1L4 NARS1 NARS2 NAT10 NBPF10 NCBP1 NCBP2 NCBP2L NCBP3 NCOA5 NDRG1 NDRG2 NDRG4 NDUFS6 NDUFV3 NELFE NFX1 NGDN NGRN NHP2 NIFK NIP7 NKAP NKRF NKTR NLRP11 NMD3 NME1 NMT1 NOA1 NOB1 NOC2L NOC3L NOC4L NOCT NOL10 NOL11 NOL12 NOL3 NOL6 NOL7 NOL8 NOL9 NOLC1 NOM1 NONO NOP10 NOP14 NOP16 NOP2 NOP53 NOP58 NOP9 NOSIP NOVA2 NPM1 NPM2 NPM3 NQO1 NR0B1 NSA2 NSF NSFL1C NSRP1 NSUN2 NSUN3 NSUN4 NSUN5 NSUN6 NSUN7 NTPCR NUCKS1 NUCLEOLIN NUDT16 NUDT16L1 NUDT21 NUFIP1 NUFIP2 NUP153 NUP42 NUSAP1 NUTF2 NVL NXF1 NXF2 NXF2B NXF3 NXT1 NXT2 NYNRIN OAS1 OAS2 OAS3 OASL OGN OLA1 OTUD4 P2RX7 P4HB PA2G4 PABPC1 PABPC1L PABPC1L2A PABPC1L2B PABPC3 PABPC4 PABPC4L PABPC5 PABPN1 PABPN1L PAFAH1B3 PAICS PAIP1 PAIP2 PAN2 PAN3 PAPOLA PAPOLB PAPOLG PARK7 PARN PARP1 PARP12 PARP4 PARS2 PATL1 PATL2 PATZ1 PAWR PCBP1 PCBP2 PCBP3 PCBP4 PCDH20 PCDHGA9 PCF11 PCNP PDAP1 PDCD11 PDCD6IP PDCD7 PDE12 PDIA2 PDIA3 PDIA4 PDLIM5 PDS5A PEBP1 PEF1 PEG10 PELO PELP1 PES1 PFN1 PGRMC1 PHAX PHF10 PHF3 PHF5A PHF6 PHGDH PHRF1 PIH1D1 PIH1D2 PIN4 PINX1 PIWIL1 PIWIL2 PIWIL3 PIWIL4 PKM PKN2 PLD6 PLEC PLRG1 PMS1 PNISR PNLDC1 PNN PNO1 PNPT1 PNRC2 POLDIP3 POLR1E POLR1G POLR2A POLR2B POLR2D POLR2E POLR2F POLR2G POLR2H POLR2I POLR2J POLR2J2 POLR2J3 POLR2K POLR2L POLRMT POP1 POP4 POP5 POP7 PPAN PPARGC1A PPARGC1B PPHLN1 PPIA PPIB PPID PPIE PPIF PPIG PPIH PPIL3 PPIL4 PPP1CC PPP1R10 PPP1R8 PPRC1 PPWD1 PQBP1 PRDX1 PRDX3 PRIM1 PRKAR2A PRKDC PRKRA PRMT1 PRORP PRP4K PRPF18 PRPF19 PRPF3 PRPF31 PRPF38A PRPF38B PRPF39 PRPF4 PRPF40A PRPF40B PRPF6 PRPF8 PRR3 PRRC2A PRRC2B PRRC2C PSIP1 PSMA1 PSMA4 PSMA6 PSMB1 PSMC1 PSMC2 PSMD4 PSPC1 PSTK PTBP1 PTBP2 PTBP3 PTCD1 PTCD2 PTCD3 PTDSS1 PTGES3 PTGES3L-AARSD1 PTMA PTPN1 PTPN12 PTRH1 PTRH2 PTRHD1 PUF60 PUM1 PUM2 PUM3 PURA PURB PURG PUS1 PUS10 PUS3 PUS7 PUS7L PUSL1 PWP2 PYM1 QKI QRSL1 QTRT1 QTRT2 R3HCC1 R3HCC1L R3HDM1 R3HDM2 RACK1 RADX RAE1 RALY RALYL RAMAC RAN RANBP17 RANBP2 RANBP6 RARS1 RARS2 RAVER1 RAVER2 RBBP5 RBBP6 RBFOX1 RBFOX2 RBFOX3 RBM10 RBM11 RBM12 RBM12B RBM14 RBM14-RBM4 RBM15 RBM15B RBM17 RBM18 RBM19 RBM22 RBM23 RBM24 RBM25 RBM26 RBM27 RBM28 RBM3 RBM33 RBM34 RBM38 RBM39 RBM4 RBM41 RBM42 RBM43 RBM44 RBM45 RBM46 RBM48 RBM4B RBM5 RBM6 RBM7 RBM8A RBMS1 RBMS2 RBMS3 RBMX RBMX2 RBMXL1 RBMXL2 RBMXL3 RBMY1A1 RBMY1B RBMY1D RBMY1E RBMY1F RBMY1J RBPMS RBPMS2 RC3H1 RC3H2 RCC1L RCC2 RCL1 RDM1 RDX REPIN1 REXO1 REXO2 REXO4 RIDA RIF1 RIGI RIOK1 RIOK2 RIOK3 RNASE1 RNASE10 RNASE11 RNASE12 RNASE13 RNASE3 RNASE4 RNASE6 RNASE7 RNASE8 RNASE9 RNASEH1 RNASEH2A RNASEH2B RNASEH2C RNASEK RNASEL RNASET2 RNF10 RNF113A RNF113B RNF17 RNGTT RNH1 RNMT RNPC3 RNPS1 RO60 ROCK2 ROR2 RP9 RPF1 RPF2 RPGR RPL10 RPL10A RPL11 RPL12 RPL13 RPL13A RPL14 RPL15 RPL17 RPL17-C18orf32 RPL18 RPL18A RPL19 RPL21 RPL22 RPL22L1 RPL23 RPL23A RPL24 RPL26 RPL26L1 RPL27 RPL27A RPL28 RPL29 RPL3 RPL30 RPL31 RPL32 RPL34 RPL35 RPL35A RPL36 RPL36A RPL36AL RPL37 RPL37A RPL38 RPL39 RPL39L RPL3L RPL4 RPL41 RPL5 RPL6 RPL7 RPL7A RPL7L1 RPL8 RPL9 RPLP0 RPLP1 RPLP2 RPN1 RPP14 RPP21 RPP25 RPP25L RPP30 RPP38 RPP40 RPRD1B RPRD2 RPS10 RPS11 RPS12 RPS13 RPS14 RPS15 RPS15A RPS16 RPS17 RPS18 RPS19 RPS19BP1 RPS2 RPS20 RPS21 RPS23 RPS24 RPS25 RPS26 RPS27 RPS27A RPS27L RPS28 RPS29 RPS3 RPS3A RPS4X RPS4Y2 RPS5 RPS6 RPS7 RPS8 RPS9 RPSA RPUSD1 RPUSD2 RPUSD3 RPUSD4 RRP1 RRP12 RRP15 RRP1B RRP36 RRP7A RRP8 RRP9 RRS1 RSL1D1 RSL24D1 RSRC1 RSRC2 RTCA RTCB RTF1 RTL3 RTN4 RTRAF RUVBL1 RUVBL2 RWDD4 S100A16 S100A4 S100A9 SAFB SAFB2 SAMD4A SAMD4B SAMHD1 SAMSN1 SAP18 SAP30BP SARNP SARS2 SART1 SART3 SBDS SCAF1 SCAF11 SCAF4 SCAF8 SCAMP2 SCAMP3 SCG3 SDAD1 SEC23IP SEC31A SEC61A1 SEC61B SEC62 SEC63 SECISBP2 SECISBP2L SELENOH SEPSECS SERBP1 SETD1A SETD1B SETD7 SETX SF1 SF3A1 SF3A2 SF3A3 SF3B1 SF3B2 SF3B3 SF3B5 SF3B6 SFPQ SFSWAP SHFL SHQ1 SIDT2 SKIC2 SKIC8 SLBP SLC16A3 SLC25A11 SLC25A48 SLC25A5 SLC35G6 SLC3A2 SLC4A1AP SLIRP SLTM SLU7 SMAD1 SMAD2 SMAD3 SMAD4 SMAD5 SMAD6 SMAD7 SMAD9 SMC1A SMG1 SMG5 SMG6 SMG7 SMG8 SMG9 SMN1 SMN2 SMNDC1 SND1 SNIP1 SNRNP200 SNRNP25 SNRNP27 SNRNP35 SNRNP40 SNRNP48 SNRNP70 SNRPA SNRPA1 SNRPB SNRPB2 SNRPC SNRPD1 SNRPD2 SNRPD3 SNRPE SNRPF SNRPG SNRPN SNTB1 SNTB2 SNU13 SNUPN SNW1 SON SORBS2 SPAG9 SPATS2 SPATS2L SPEN SPOUT1 SPTAN1 SPTBN1 SPTBN5 SRA1 SRBD1 SREK1 SRFBP1 SRP14 SRP19 SRP54 SRP68 SRP72 SRP9 SRPK1 SRPK2 SRPRA SRPRB SRRM1 SRRM2 SRRM3 SRRM4 SRRT SRSF1 SRSF10 SRSF11 SRSF12 SRSF2 SRSF3 SRSF4 SRSF5 SRSF6 SRSF7 SRSF8 SRSF9 SSB SSBP1 SSR1 SSRP1 SSU72 ST13 STAU1 STAU2 STIP1 STK10 STN1 STRAP STX18 STX7 STXBP1 SUB1 SUCLG1 SUCO SUGP1 SUGP2 SUMO1 SUMO2 SUPT16H SUPT4H1 SUPT5H SUPT6H SUPV3L1 SURF6 SUZ12 SWT1 SYF2 SYMPK SYNCRIP SYNE1 SYNE2 TACO1 TAF15 TAF9 TAGLN TAGLN2 TARBP1 TARBP2 TARDBP TARS1 TARS2 TARS3 TASOR TBCA TBL2 TBL3 TCEA1 TCERG1 TCF20 TCOF1 TCP1 TDRD1 TDRD10 TDRD12 TDRD15 TDRD3 TDRD5 TDRD6 TDRD7 TDRD9 TDRKH TECR TEFM TENT2 TENT4A TENT4B TENT5A TEP1 TERT TES TEX13A TFAM TFB1M TFB2M TFIP11 TFRC TGS1 THG1L THOC1 THOC2 THOC3 THOC5 THOC6 THOC7 THRAP3 THUMPD1 THUMPD2 THUMPD3 TIA1 TIAL1 TIPARP TKT TLN1 TLR3 TLR7 TLR8 TMA16 TMA7 TMED10 TMEM214 TMEM263 TMPO TMSB4X TNPO1 TNPO2 TNPO3 TNRC6A TNRC6B TNRC6C TNS1 TOE1 TOP1 TOP3B TPD52L2 TPR TPT1 TRA2A TRA2B TRAP1 TRDMT1 TRIM21 TRIM25 TRIM28 TRIP6 TRIT1 TRMT1 TRMT10A TRMT10B TRMT10C TRMT11 TRMT112 TRMT13 TRMT1L TRMT2A TRMT2B TRMT44 TRMT5 TRMT6 TRMT61A TRMT61B TRMU TRNAU1AP TRNT1 TRPT1 TRUB1 TRUB2 TSEN15 TSEN2 TSEN34 TSEN54 TSFM TSLIG3A TSLIG3B TSLIG3C TSN TSNAX TSR1 TSR2 TSR3 TST TTF2 TUFM TUT1 TUT4 TUT7 TWF2 TXN TXNDC5 TXNL4A TXNL4B TYW1 TYW2 TYW3 TYW5 U2AF1L4 U2AF2 U2SURP UBA1 UBA52 UBAP2 UBAP2L UBC UBE2I UBE2L3 UBE2M UBE2N UBE2O UBFD1 UBQLN1 UBTF UCHL5 UHMK1 UNK UNKL UPF1 UPF2 UPF3A UPF3B URB1 URB2 URM1 USB1 USO1 USP10 USP36 USP39 USP42 UTP11 UTP14A UTP14C UTP15 UTP18 UTP20 UTP23 UTP25 UTP3 UTP4 UTP6 VARS1 VARS2 VCP VIL1 VIM VIRMA WARS1 WARS2 WBP11 WBP4 WDR12 WDR3 WDR33 WDR36 WDR4 WDR43 WDR46 WDR5 WDR6 WDR75 WDR83 WRAP53 XAB2 XIRP1 XPO1 XPO4 XPO5 XPO6 XPO7 XPOT XRCC5 XRCC6 XRN1 XRN2 YAP1 YARS1 YARS2 YBX1 YBX2 YBX3 YLPM1 YRDC YTHDC1 YTHDC2 YTHDF1 YTHDF2 YTHDF3 YWHAB YWHAE YWHAG YWHAZ ZC3H10 ZC3H11A ZC3H12A ZC3H12B ZC3H12C ZC3H12D ZC3H13 ZC3H14 ZC3H15 ZC3H18 ZC3H3 ZC3H4 ZC3H6 ZC3H7A ZC3H7B ZC3H8 ZC3HAV1 ZC3HAV1L ZC3HC1 ZCCHC13 ZCCHC14 ZCCHC17 ZCCHC2 ZCCHC24 ZCCHC3 ZCCHC7 ZCCHC8 ZCCHC9 ZCRB1 ZFC3H1 ZFP36 ZFP36L1 ZFP36L2 ZFR ZFR2 ZGPAT ZMAT2 ZMAT3 ZMAT5 ZNF106 ZNF207 ZNF239 ZNF326 ZNF346 ZNF473 ZNF579 ZNF598 ZNF622 ZNF638 ZNF768 ZNFX1 ZNHIT6 ZRANB2 ZRSR2 ZYX
Column: 41388_2025_3375_MOESM5_ESM.xlsx-Sheet1-Unnamed_1

Paper: PMC12183081 (part 1 of 3)
